Gene lists read by software from the paper's tables and supplementary files (Rummagene). Names were converted to human gene symbols, whatever the organism studied; row order is not kept.

Genes (10): TLR1, TLR10, TLR2, TLR3, TLR4, TLR5, TLR6, TLR7, TLR8, TLR9
Column: viruses-06-04999.nxml--TLRs; viruses-06-04999.pdf-1-TLRs
Caption: ligand for these TLRs [69,71]. A full list of TLR ligands is listed in **Table 2**  Toll like receptors and their ligandsTLR1TLR2TLR3TLR4TLR5TLR6TLR7TLR8TLR9TLR10TLR11TLR12TLR13

Paper: PMC4276940
